Source: Rummagene, which extracts columns of genes from supplementary tables. Genes are given as human symbols even where the study used another organism, and not in the table's order.

Genes (6): ATP5PF F2 F3 F5 F7 F8
Column: v1.xml-Table_2-Formulation

Paper: PMC6599566
